Gene lists read by software from the paper's tables and supplementary files (Rummagene). Names were converted to human gene symbols, whatever the organism studied; row order is not kept.

Genes (8): TK2, DES, NEFH, SLCO2A1, SCO2, DMD, POLG, TTN
Column: jnd-10-jnd230013.pdf-1-Unnamed_2

Paper: PMC10357215
